Paper: PMC11097579
Gene lists read by software from the paper's tables and supplementary files (Rummagene). Names were converted to human gene symbols, whatever the organism studied; row order is not kept.

Column: 13578_2024_Article_1244.nxml-Table_1-Gene
Genes (19): ATG5, ATG7, ATP5F1A, BNIP3, COX6A1, CS, IDH2, NAMPT, NDUFA6, NMNAT2, OGDH, PINK1, PRKN, SDHB, SIRT1, SIRT3, SQSTM1, TFAM, UQCRC1
